Paper: PMC6214919
Gene lists read by software from the paper's tables and supplementary files (Rummagene). Names were converted to human gene symbols, whatever the organism studied; row order is not kept.

Column: 41598_2018_34262_MOESM2_ESM.xlsx-2_minor_allele_frequency_1-Gene
Caption: infertile males was studied (Fig. 1A). Semen analysis of three males with primary infertility, III.**3**  Supplementary Dataset 1,2,3,4,5,6
Genes (1105): TYW2, CLCA2, MAP3K9, KRTAP12-2, CARD10, SPATA31A6, KRTAP10-8, DNAH2, ADGRV1, CFAP44, FAT4, SLC44A2, TIMCC, PLXNB3, SLC9C1, GXYLT1, VGLL4, CRISP3, INMT, CCL5, TPSB2, SLC51A, TEKTIP1, PLIN1, PLEKHG4, LRP3, DLC1, SCAF1, HTR1A, PLK4, GOLGA8B, TOX3, RABAC1, TBCD, DDX31, AKAP12, MYBBP1A, LYST, SLC35E2B, PXDN, CDK10, SAA2, WNK4, NEFH, SEC24C, FKRP, MYH1, PCDH15, LNP1, CDX1, ENTREP3, ZNF92, WAC, HRC, TTLL3, CTAGE6, NINL, IL6ST, BPIFB1, DGKH, URI1, MMP24, CCDC57, SYNPO, ZBTB38, KCNN3, NDST4, ADAMTS16, MYO1E, TMEM143, TBP, USP26, CAMKMT, AKAP4, AR, SLC60A2, ARHGAP21, ALPK1, NCKIPSD, CIMIP1, DOCK1, ALDH7A1, CRTAC1, SLC16A3, HVCN1, FOXE1, NCOA3, LOX, PLK5, CD244, EP400, KCNC3, LRRC27, SCNN1G, SLC9B1, POLR1G, LMBRD2, PCNX1, EPCIP, MCM4, AOAH, MEGF8, GBP4, TNS4, ACIN1, WDR33, GRM4, PRSS2, CCDC191, MAB21L4, ZNF282, ZBED8, RHBDF2, EZR, NACAD, ZNF383, ZSWIM6, GRB14, KATNIP, ARAP3, ANK1, CALHM5, DNAH10, LRRC26, ZNF438, ZKSCAN2, ZNF155, LRCH4, MLH3, ZFHX4, IL17RE, BAHCC1, CTAG2, SLC22A25, CYP2F1, SIPA1, IL11, ATG2B, BRCA2, DNAH6, KRTAP29-1, REG3A, KCNG4, FOS, PCDHB4, TACC3, KRT2, TBC1D2, CCDC154, LOXL3, MTCH2, ZNF626, TBX2, C1orf159, DDN, CFHR3, LHFPL6, HDGF, CDH23, COL1A1, SPHKAP, FMO2, GCNT1, PDIA2, EDA, TYMP, WDR75, RYR3, MNX1, GHITM, NLRP7, DCAF15, CEP89, TTC16, REXO1, STX2, SPINK5, CGNL1, COA8, PIEZO1, USP47, LILRB5, DNAJC21, ZNF488, GNL1, FNIP2, SRRM3, CNTD1, EOMES, CLN6, SBF2, DMXL1, VSIG10, SCAF11, CYP1A1, SRSF8, CAPN13, RFPL4A, CSPP1, PRSS1, RTKN, PEX26, KIAA1217, FANCD2, CILP, FOXD4L5, CD177, PNMA1, ARSD, ACSM2A, PLD2, HEATR1, FBXO39, CRAMP1, PTPRU, POFUT3, PTPRQ, KRT4, HAVCR1, KIR3DL2, FAM194C, KCNA10, GRIN2C, TPTE2, PEX11G, IFT56, PRORP, IQGAP2, ZNF816, KRTAP9-2, MUC5B, SKA1, PRKCSH, MMEL1, PRB4, ADAM29, PRKDC, PIK3C2A, C19orf81, RGPD3, VPS13C, CARD14, ASCL1, SCUBE3, LRRC8E, KRTAP9-4, CYP1B1, ADD3, OR52M1, TOGARAM1, SURF6, SORBS1, POU6F2, FFAR3, PRAG1, ZNF548, MMP12, IMPG2, SEC31B, DENND4B, CAMKK2, GEMIN5, SALL4, CTSB, SYN2, PCDHA4, CEP170, PIP4P2, RNF31, CYP2A7, MLKL, RHOBTB2, USP17L1, MYO15A, FMN1, TIMELESS, LHX1, MDFIC, GLMN, RTL9, ATXN1, COL10A1, TMEM191B, CCDC83, CFAP46, CHGA, PIKFYVE, IGSF3, KRT72, COL5A1, FAM186A, WNT10B, DACH1, E2F2, INSYN2B, MED15, SFXN1, SSC4D, ARHGAP40, ZFYVE28, PEAR1, FAT3, STARD9, C21orf58, MAML3, SLC35G5, TMIE, SLC24A1, ITLN2, CLCA4, TENT5A, SFSWAP, CTCFL, BIK, MYC, KDM3B, RAPGEF1, KRT14, OTOP3, YEATS2, GYPB, CDC37L1, TPSAB1, CNDP2, ATP1A4, TPSD1, ZSCAN32, RBMXL3, CLRN3, CNDP1, USP19, MYH14, GGT1, CLTC, DKK1, MAGI1, MECOM, ZNF233, CEP112, BBS10, SEMA4A, PCDHB8, SPATS1, FCSK, NPFFR2, PRH1, MED29, WDFY3, TCHH, RAP1GAP2, NEK3, CTSE, ALK, NOP9, AMBN, PNPLA2, GDF7, DGKK, SSC5D, FAM221A, PLEC, CEACAM19, ASCL2, CHRNA4, LMTK1, DOCK4, ZNF425, MEF2A, ZNF790, ADAMTS8, HEATR3, FRMD1, PDLIM3, TAPBPL, SRGAP3, SULF2, SPTBN4, NRL, CXCL1, LRIG1, OCSTAMP, GRIP2, AOC2, IL9R, KLF14, UQCRFS1, PLOD1, PLXNA4, ZNF705G, VGLL3, DIS3, ASB13, NCF1, PDPR, ZBTB37, RRP1B, NOXO1, VPS50, ZNF773, PCLO, FOXD4, DENND1B, TAS2R30, POPDC1, DICER1, DPEP2, PLEKHG1, TICRR, EHHADH, PMM2, RBBP8, FLNB, MICALL2, NUP205, CD300A, PIGC, GRAMD2A, ZNF655, RNF19B, IFNW1, SETDB2, MMP25, ZKSCAN3, CCDC66, WBP1, CATSPER4, DMBT1, AFF1, ZNF665, LGALS9, SPRR1B, MAPK13, LAMA2, YLPM1, PTGDR2, GOLGA6L1, RNF207, PHOX2A, HYAL1, PLCL2, RSL1D1, CIB2, IL23A, PLCXD1, FADS6, AGAP6, DGLUCY, POLDIP2, MUC22, NEIL2, RBM45, ARHGEF7, ANKLE2, RDH13, ZNF350, MMRN2, NKD2, MGAM, CYP4X1, PCDHA12, TBC1D26, CNGB1, NUP85, GYS2, SH3GL2, DMRTC2, NES, SCN10A, KANK1, WRNIP1, PHF2, RAI1, IFT140, GABRA4, TRIM49C, SEPHS2, IL17RC, SLC22A31, APOC1, LCE4A, UBAP1, ZNF597, NR1H2, HTT, PAH, SUSD2, RIMBP3, FHIP1B, CD209, LTBP4, CEP295, CPS1, CNTN5, TOP2A, MLPH, CECR2, KRTAP5-7, SLC16A8, GLI1, SPATA31E1, PHC3, PLXNA3, IRAK2, CACNA1B, CHIT1, SAAL1, ZIC5, ARFGEF3, SASH1, ESCO1, LRRC45, XCR1, ZXDB, MYO6, ATP6V0D2, TDRD7, KDM6B, SIMC1, FAM171B, ZNF28, CNTRL, ASXL2, PTPRB, WDHD1, ZNF225, KRTAP5-5, TAS2R31, BARX1, VCX, FOCAD, KRT6A, DDHD1, TEPSIN, HR, CYP2D6, FRZB, LILRA4, LTAP1, CPAP, CYP4F2, DCLRE1A, NEDD4, BCL6B, MAP3K1, FBLN2, PIWIL3, SVIL, ENPP7, CASKIN2, NEBL, GLP2R, ZNF704, ARHGEF1, PTCH2, COL4A2, PRX, ATP2A2, TPD52L2, SLC2A12, NUP37, ALS2CL, GSE1, FAM86B2, RAD54L2, KRT6B, PHGR1, TEK, ROCK1, LRRC69, ARV1, GOLGA6B, RIN2, KIF27, SPNS3, TPTE, ITPRID1, TESPA1, COX18, USF3, B4GALNT4, TMEM247, TTC24, SLFN13, CTNNAL1, PSMB10, CAPS2, SLC12A7, BAG2, ZNF565, HERPUD1, CD24, TRPM2, CCDC142, ZNF366, GNLY, ELL, DIPK1A, MICAL2, TRIOBP, TOR2A, RUSF1, SHANK1, LRRC40, MEX3C, ARID1B, KRTAP4-7, PGAP6, PAPLN, MCCC2, NHSL1, GCLC, UBXN11, MAML2, NCOR2, WDTC1, TAF2, RSRP1, DCP1B, AKAP6, TMEM181, FAHD1, LRRC37B, MAGEF1, FAM167B, C18orf54, PPP1R26, IGSF10, NAXD, NEK1, ADCK1, ANKRD50, HSF5, TTYH2, POTEF, TPR, EFCAB6, CARMIL2, PRAMEF11, KLHL6, OTOA, TECTA, DCT, MAFA, PCDH12, AHRR, CSMD1, AGER, BCR, CSMD3, RASSF5, PPP1R16A, SLC15A2, FAM163A, LAPTM4B, MTMR6, ACTL9, LCE1F, CX3CR1, NADK, TOP6BL, ASPSCR1, ZFHX3, ZNF280B, GCNA, LRRN1, SLC14A2, MALL, IGFN1, ASPH, LMOD3, LTN1, CCNF, CEP135, CASZ1, MINK1, THAP12, MISP, HOXA11, COX10, DNAH8, FOXD1, PRSS50, KRT25, PDCD11, C1RL, ERMAP, NCAPD2, KRTAP4-11, FOXO3, POU4F2, LAMA1, FAAP20, MAGEB16, HHATL, KRTAP4-9, CIMAP1D, HMCN1, SLC24A2, LTB4R2, CATSPERG, ZDHHC11, ANO7, ZNF710, ADGRE2, DOCK9, MN1, RGS12, ZNF880, PDGFRL, SLX4, RASA4, JPH2, TDRP, ARHGEF5, RPL19, DYSF, NTN4, ARHGEF26, SSX5, LRRC14B, ARID1A, CCT8, DHRS4L2, OR11H2, RAD51AP2, SI, THEMIS, DCHS1, BBS12, ZNF567, MBD5, EPHA5, OTOP2, TUBA3D, UQCRC1, ZNF382, ZNF142, OR1D5, PTPRN2, CMKLR1, PSPH, KIAA0825, TAF7L, PLA2G4F, FAM216A, KASH5, TAS2R19, CCDC97, ITIH4, ATP8B2, EXTL3, DSPP, RIF1, ZNF517, ABCB11, MCM5, SELPLG, H1-2, PRSS3, IFI30, SLC27A1, RELN, AGGF1, ZDBF2, FAM131C, CFTR, AGAP3, HNRNPUL2, FNDC8, RALY, MYH7, KRT13, KLC3, TUSC1, ABI3, DNAH12, TMEM131, RNF17, SHC3, DNAH9, NKX2-4, RHPN2, IQCF3, DYNC2I1, CLDN16, RPL24, ZNF345, SARM1, CYP7A1, CFAP52, HOMEZ, MYOF, DIXDC1, SETDB1, LRRC66, CFAP251, DGAT1, SPATA31C2, SLC37A2, CBFA2T2, ADH6, GCM1, PRDM16, RPL29, SPPL2B, S1PR4, SPOP, OTUD1, FHAD1, FUS, PLIN4, FNDC1, CCDC8, ATXN3, NHERF2, FUCA1, SACS, MTUS1, ATP10A, KIF23, FAM171A2, GOLGA6L6, PLA2G7, DRICH1, PPL, ANKRD36, CBR1, NECTIN2, POM121, GJB4, EPB41L3, ZBTB4, GRM1, DDX20, CHD7, FNBP1, SLF1, PPIAL4G, PCDHA7, DLG2, BAGE, ARHGEF17, ZNF598, P2RY4, ZNF407, FOXD4L1, BMP8A, B4GALT6, TREH, KLF1, FAM149B1, EGR1, SEC22B, VWDE, CELA1, FFAR1, SAXO4, GPRIN1, FBXO24, GPSM1, BAZ2A, CSTF2T, CYP3A4, GBX1, KCNG2, MYADM, GDPD3, NLE1, GSPT1, CACNA1A, POP4, ADAMTS2, TMEM91, IL7, MYO1D, KRTAP5-8, CLIC4, SHTN1, BRI3, MPHOSPH9, ZNF708, EXOC3L1, COG1, PPP1R12C, GON7, KRTAP4-8, XKR9, AP5B1, KIAA0040, EPS8L1, LYZL2, ZNF667, ZNF506, CXCL10, SCLY, GDPGP1, SFRP2, DNAJC22, SHISA6, SLFN12, GMIP, ADNP2, MTRF1L, UBE4A, NCOR1, RCOR1, PCDHGA12, KAT6B, AGRN, RBMXL1, SUPT20HL1, ZNF782, NBR1, ZNF106, THAP11, RSF1, AGK, LPIN3, ZFHX2, C9orf50, AOC3, SLC25A29, ESPNL, INTS7, BCL11B, ABCA4, KCP, COMP, LILRA6, MMP17, HDHD2, CLASP1, HELZ2, EXOC5, NISCH, MADCAM1, IFI44, NR0B2, RGPD4, ADGRG2, PIK3IP1, CCDC175, LDLR, WDR81, MROH5, MRPS23, AXIN2, SPEG, TNXB, CALML3, ETAA1, DYNC2H1, LRP8, MX1, SRA1, SPSB3, CCDC172, TBL3, CCDC180, LURAP1L, LBP, GAS2L2, VSTM4, C9orf43, FLAD1, CRYBG2, FRRS1L, CLUH, LRRC43, CSPG4, SUPV3L1, CDT1, DDIT4L, TMEM151A, POLRMT, C15orf61, USP6NL, AATF, USP17L2, IPCEF1, SEC16A, DNAH17, WIZ, SLC49A3, ESRRA, PDE12, TYW1B, TNKS, FAR2, NOP16, ZNF595, ABCA7, KLHL25, RWDD1, ARL6IP4, HIP1R, CDC42BPB, KRTAP1-3, MYO5B, FMNL2, NFKB1, QSER1, PRDM13, NRIP1, KMT5A, PIK3R6, ANKRD30B, GRHPR, MPST, PCDHB13, IKBKB, C2orf72, GLI3, MACF1, CES5A, NLGN1, MPRIP, KRTAP4-5, PHLDB3, POTEC, PSRC1, TEKT5, KRTAP9-1, UNC79, VRK3, IQSEC1, NPAP1, ASL, GOLGA7, KRTAP24-1, BEND2, SPARCL1, AQP12B, ERVMER34-1, DHH, SEBOX, DIAPH3, NOTCH4, PFKFB1, ITGB1, INTS15, ERN2, IGFBP4, UGT2A3, CPEB2, DIRAS1, CLNK, PLBD2, ETFRF1, DCAF8L2, KRTAP5-2, P2RY13, CROCC, ARHGAP42, PCDHA8, CHRNA3, SAC3D1, SDF4, IL33R, DPYSL4, LRPAP1, CCT6B, STAB1, CNFN, TRIM55, CABIN1, CLASRP, PLEKHH2, PDZD2, CIC, ZNF676, RTEL1, GPRC5A, CTAGE15, SPEF2, BLVRA, ZNF114, EVPL, KCNJ1, USP29, AK2, OTOL1, CCNT1, CYP2B6, SLC1A2, MAP3K4, CEP120, GJA10, LPA, SLC2A4RG, IGFBPL1, TCF7L1, ZNF479, PRRG2, CCDC177, OXER1, PRPF40B, PLBD1, FETUB, ITGA7, CHMP4A, KRT18, C1orf116, CACNA2D4, ARAP1

Column: 41598_2018_34262_MOESM2_ESM.xlsx-3_co-segregation-Gene
Caption: infertile males was studied (Fig. 1A). Semen analysis of three males with primary infertility, III.**3**  Supplementary Dataset 1,2,3,4,5,6
Genes (152): FUS, CEP120, MPST, BCL11B, DNAH2, CLCA4, P2RY4, DYSF, DNAH6, CLASRP, GON7, ADGRG2, MYH14, KLC3, RASSF5, WDR33, CHIT1, PNMA1, MYBBP1A, AXIN2, ZNF280B, GOLGA6L1, GSE1, IL17RE, SRGAP3, GXYLT1, ZNF233, VGLL3, EXTL3, DGLUCY, CCDC142, CEP135, CARD10, ZNF276, TOR2A, CLN6, HIP1R, SCAF1, TTC16, CNTN5, GCAT, FNBP1, RTEL1, CLEC6A, OCA2, YLPM1, KRT2, PRSS3, GLI1, SLC24A1, SAA2, KRT72, PTPRU, LARP4, AK2, MAB21L4, DIS3, CYP2D6, CELA1, MYO1E, REXO1, BAZ2A, ERMAP, LY75, NPFFR2, ZSWIM6, NCAPD2, DDN, ARHGAP21, SCUBE3, CLRN3, EGR1, PIK3IP1, SIPA1, LYZL2, SH3GL2, ZNF407, LTN1, POPDC1, LRRC66, CXCL1, CECR2, TEK, SPATS1, DNAJC21, ATP10A, CFAP46, MYH1, POU6F1, DNAJC22, CTSE, AFF1, SPARCL1, PEX26, ETAA1, FKRP, VPS13B, IRAK2, IGSF5, DRICH1, CLUH, KRT18, NAXD, UGT2A3, PCDHB13, CSMD1, SLC16A3, SLC9B1, UBXN11, CEP112, TOX3, ALK, LAPTM4B, ZNF225, LPA, PAPLN, THAP11, IL33R, CBR1, CMPK1, C1RL, GRM4, KRT6A, PIWIL3, TATDN2, EFCAB6, AMBN, PHLDB3, PCDH12, ADCK1, TIMELESS, PTGDR2, PMM2, TNXB, FANCD2, DNAH9, TMEM131, KIF27, PIEZO1, RRN3, KIAA1217, CABIN1, CTCFL, ATXN1, CIMAP1D, BIK, LMTK1, APOC1, OR9G1, GYS2, ZDBF2, ERVMER34-1

Column: 41598_2018_34262_MOESM2_ESM.xlsx-5_multiple_heterozygous-Gene
Caption: infertile males was studied (Fig. 1A). Semen analysis of three males with primary infertility, III.**3**  Supplementary Dataset 1,2,3,4,5,6
Genes (9): DNAH9, KRT2, ATXN1, OR9G1, KRT18, KRT6A, IRAK2, IL33R, CHIT1

Column: 41598_2018_34262_MOESM2_ESM.xlsx-6_single_heterozygous-Gene
Caption: infertile males was studied (Fig. 1A). Semen analysis of three males with primary infertility, III.**3**  Supplementary Dataset 1,2,3,4,5,6
Genes (133): CLRN3, DNAJC22, CYP2D6, DIS3, TOX3, AFF1, ERVMER34-1, LY75, PIK3IP1, SLC16A3, POPDC1, IL17RE, PEX26, BAZ2A, CEP120, CEP112, PIEZO1, MYO1E, PCDHB13, SCAF1, PCDH12, TMEM131, KLC3, POU6F1, PRSS3, KIAA1217, FNBP1, VPS13B, TIMELESS, CNTN5, YLPM1, CIMAP1D, EFCAB6, C1RL, SAA2, RRN3, ADCK1, SIPA1, SH3GL2, CSMD1, SCUBE3, LARP4, TOR2A, CXCL1, ZNF407, ZNF280B, MPST, DNAH2, DNAJC21, CABIN1, RTEL1, PNMA1, VGLL3, GXYLT1, RASSF5, CLASRP, FANCD2, MAB21L4, CLUH, CLN6, TTC16, GSE1, EXTL3, LAPTM4B, AMBN, KIF27, LYZL2, IGSF5, PTPRU, CBR1, GLI1, DYSF, ZDBF2, NCAPD2, CTSE, ATP10A, BCL11B, WDR33, MYH14, SRGAP3, TEK, APOC1, CTCFL, ERMAP, ZNF225, LPA, DNAH6, DDN, BIK, EGR1, SLC24A1, NPFFR2, CMPK1, SPARCL1, CLCA4, CEP135, FKRP, GYS2, TATDN2, HIP1R, CARD10, AK2, UBXN11, KRT72, FUS, REXO1, ZSWIM6, NAXD, GCAT, ZNF276, LMTK1, UGT2A3, ALK, TNXB, OCA2, LTN1, PAPLN, PTGDR2, DGLUCY, AXIN2, GON7, ZNF233, CCDC142, PHLDB3, GRM4, LRRC66, MYH1, MYBBP1A, SPATS1, ETAA1, THAP11, PMM2, ARHGAP21
